Paper: PMC9344620
Gene lists read by software from the paper's tables and supplementary files (Rummagene). Names were converted to human gene symbols, whatever the organism studied; row order is not kept.

Column: 12938_2022_Article_1013.nxml--Gene_name
Caption: Based on screening threshold, the figure in the volcano identified a total of **2**  Differences in mRNA between LS and control groupsPLA2G2DCXCL10MMP9CXCL9SLAMF6ADCY8GALPM20D1UGT2A1DCT
Genes (10): CXCL9, PLA2G2D, UGT2A1, GAL, PM20D1, DCT, ADCY8, MMP9, CXCL10, SLAMF6
